Gene lists read by software from the paper's tables and supplementary files (Rummagene). Names were converted to human gene symbols, whatever the organism studied; row order is not kept.

Genes (30): ADAM2, COX16, SLC39A9, PIGH, PLEKHD1, MED6, DCAF5, ARG2, ACTN1, SMOC1, RAD51B, SYNJ2BP, GPHN, SLC8A3, PALS1, VTI1B, PLEKHH1, SUSD6, EXD2, GALNT16, ZFP36L1, ERH, ZFYVE26, SRSF5, EIF2S1, PLEK2, MAP3K9, TMEM229B, ATP6V1D, TTC9
Column: Table_2.XLSX-Sheet2-PCNX1; Table_2.XLSX-Sheet2-PCNX1_1
Caption: regions were local breeds and 29 regions did not contain genes, covered 1,598 genes (**Supplementary Table S2**)  Click here for additional data file

Paper: PMC7545075
